Paper: PMC13447987
Source: Rummagene, which extracts columns of genes from supplementary tables. Genes are given as human symbols even where the study used another organism, and not in the table's order.

Column: MOL2-9999-0-s001.docx-1-Adenoid_cystic_carcinoma
Genes (28): AKT1, ARID1A, ARID1B, ARID4B, ARID5B, ATM, BCOR, BRCA1, CALM2, CMTR2, CREBBP, CTNNB1, EP300, ERCC2, FAT3, FAT4, FBXW7, FGF16, FGFR2, FGFR4, FOXO3, FOXP2, KDM6A, KRAS, LRP1B, MAGI1, MAGI2, MAP2K2

Column: MOL2-9999-0-s001.docx-1-Adenoid_cystic_carcinoma_1
Genes (25): MGA, MUC16, MUC4, NAA16, NOTCH1, NOTCH2, NOTCH3, NOTCH4, OGA, PIK3CA, PIK3R1, PTEN, PTPRG, PTPRH, PTPRK, RUNX1, RYR2, RYR3, SETD2, SMARCA1, SMARCA2, SPEN, TLN1, TP53, UHRF1

Column: MOL2-9999-0-s001.docx-1-Myoepithelial_carcinoma
Genes (22): ATM, ATR, BRCA1, CDKN2A, COL2A1, FAT1, FAT4, FGFR1, FGFR2, HRAS, KMT2C, LIFR, MAML2, MET, MN1, NCOA1, NOTCH1, PCM1, PIK3CA, SETD2, SMARCA4, TRIP11
